Source: Rummagene, which extracts columns of genes from supplementary tables. Genes are given as human symbols even where the study used another organism, and not in the table's order.

Genes (8): CXCL5, CXCL2, PPBP, MIF, CXCL6, CXCL8, CXCL3, CXCL1
Column: fimmu-04-00115.nxml--Chemokine
Caption: Another chemokine receptor known to interact with MIF is CXCR**4**  MIF receptor expression in cell types relevant in atherogenesisCXCR2CXCR4CD74No CD74No CXCR2

Paper: PMC3655399
